Source: Rummagene, which extracts columns of genes from supplementary tables. Genes are given as human symbols even where the study used another organism, and not in the table's order.

Genes (9): ITGAE RGS2 RGS1 CXCR6 S1PR5 ITGA1 KLF2 S1PR1 CD69
Column: 281_2022_Article_970.nxml--Gene_name
Caption: molecules, such as S1PR1 and S1PR5, which guide T cell egress from tissues (Table **2**)  Possible combinations of cell-surface molecules defining TRM cellsTissue-retentionCD49aCXCR6RecirculationS1PR5

Paper: PMC9668216
